Paper: PMC4320821
Gene lists read by software from the paper's tables and supplementary files (Rummagene). Names were converted to human gene symbols, whatever the organism studied; row order is not kept.

Column: 12943_2014_286_MOESM5_ESM.xls-ID2-Gene_symbol
Genes (670): AAK1, ACP3, ACSL1, ACTN1, ADAM8, ADAM9, ADAP1, ADGRE1, ADGRE2, ADGRG1, ADM, AGAP1, AGBL2, AHR, AIF1, AKR1C3, ALDH1A1, ALDH2, ALDH3B1, ALG13, AMPD2, ANK3, ANPEP, ANXA1, AOAH, APBA2, APLP2, APOBEC3A, APOBR, APOL6, AQP9, AREG, ARHGAP26, ARHGEF40, ARL4C, ARRB1, ARRB2, ASGR1, ASGR2, ASPH, ASRGL1, ATP10A, ATP6AP2, ATP6V0D1, ATP6V1B2, AVIL, B4GALT5, BCL11B, BCL2A1, BCS1L, BEX3, BHLHE40, BICD1, BID, BLVRA, BMAL1, BST1, BTBD3, BZW1, C3AR1, C5AR1, CA2, CACNA2D2, CACNA2D3, CADM1, CALM1, CAMK1, CAPN3, CASP1, CAVIN2, CBR4, CCL4, CCL5, CCR1, CD14, CD160, CD163, CD2, CD200, CD244, CD247, CD28, CD300A, CD300C, CD302, CD33, CD36, CD3D, CD3E, CD3G, CD4, CD44, CD63, CD68, CD7, CD8A, CD8B, CD93, CD96, CDA, CDC42EP4, CDC50B, CDCA4, CDKN1A, CDKN1C, CEBPA, CEBPB, CEBPD, CEP290, CES1, CFD, CFP, CHN2, CHST7, CHSY1, CIRSR, CITED2, CLCC1, CLEC10A, CLEC11A, CLEC1B, CLEC2B, CLEC4A, CLEC7A, CLIC3, CLU, CMTM6, CNIH4, COG4, COL6A2, CPD, CPVL, CREBBP, CREG1, CRELD2, CREM, CRISPLD2, CRTAM, CSF1R, CSF2RA, CSF3R, CSGALNACT1, CSGALNACT2, CSNK1D, CST3, CST7, CSTA, CTBP2, CTSB, CTSD, CTSL, CTSW, CUX1, CX3CR1, CXCL1, CXCL2, CXCL3, CXCL8, CXCR2, CYB561, CYBB, CYP1B1, CYP27A1, CYRIB, DAB2, DAPK1, DCAF17, DCP1A, DCTN4, DDIT4, DENND3, DHRS3, DLG5, DMXL2, DNAJB1, DNAJC3, DPYD, DRAM1, DROSHA, DST, DSTN, DUSP3, DUSP6, DUSP7, DYNLT1, DYSF, EFHD2, EIF4A1, EIF4EBP2, EIF5, EMC7, EMP1, ENTR1, EPAS1, EPB41L3, EPS15L1, EREG, ETF1, ETS2, EXOSC7, EZH1, F13A1, F2R, F2RL1, F5, FADS1, FAH, FAM13A, FAM169A, FBP1, FCAR, FCER1A, FCER1G, FCGR2A, FCGR3B, FCN1, FEZ1, FGD6, FGL2, FIG4, FKBP11, FLT3LG, FNDC3B, FOS, FOSL1, FOSL2, FPR1, FPR2, FRMD4B, FSCN1, FTH1, FTL, FUT4, FYB1, FYN, G0S2, GABARAPL1, GAS2L1, GAS7, GATA2, GATA3, GBP1, GCH1, GDPD5, GIMAP4, GIMAP5, GIMAP6, GLRX, GLUL, GNA15, GNAQ, GNG11, GNLY, GOLGA7, GOLM1, GOSR2, GPR35, GPR65, GRPEL1, GSN, GTPBP1, GTPBP4, GUK1, GYG1, GZMA, GZMB, GZMH, GZMK, GZMM, H1-0, H2AC25, H2AZ2, HBEGF, HCAR3, HCK, HDGFL3, HECA, HEXB, HINFP, HIPK1, HK2, HK3, HNMT, HOPX, HPSE, HSD17B4, HSPA5, ICAM1, ICOS, ID2, IDS, IER3, IFI16, IFI30, IFIT1, IFIT2, IFIT3, IFITM1, IFITM3, IFNG, IFNGR1, IGF2BP2, IGFBP7, IGSF6, IL13RA1, IL18RAP, IL1B, IL1R2, IL1RN, IL2RB, IL32, IL6ST, IL7R, IMP3, IMPA2, INPP4B, INSR, IQGAP2, IQSEC1, IRAK3, IRF1, IRS2, ITGA2B, ITGA4, ITGA5, ITGA6, ITGAL, ITGB2, ITK, ITPRID2, IVNS1ABP, JAG1, JAM3, JARID2, KCTD12, KHDC4, KIAA0513, KIR2DL2, KIR2DL3, KIR3DL3, KLF13, KLF3, KLRB1, KLRC3, KLRD1, KLRF1, KLRK1, KYAT1, LAIR2, LAPTM4A, LCP2, LDHA, LDLR, LEPROTL1, LGALS2, LGALS3, LGALS3BP, LGALS8, LILRA1, LILRA2, LILRA3, LILRA5, LILRB2, LILRB3, LIN7A, LMO2, LPAR6, LPIN1, LRRFIP1, LST1, LTBR, LYZ, MAF, MAFB, MAL, MAP2K3, MAP7D1, MAPKAPK3, MAPRE1, MARCKS, MARCO, MATK, MGAT4A, MICAL2, MILR1, MKRN1, MOB4, MPHOSPH6, MPP1, MT1E, MT1G, MT1H, MT1HL1, MT1X, MT2A, MTHFD2L, MTIF2, MTMR11, MTO1, MXD1, MYO1F, MYOF, NACC2, NAMPT, NAP1L3, NCALD, NCAM1, NCF2, NCKIPSD, NCOA4, NELL2, NET1, NFE2, NFIL3, NFKBIA, NHERF1, NIBAN1, NID1, NINJ1, NKG7, NLRP3, NPC2, NPDC1, NPL, NR4A2, NR4A3, NREP, NRG1, NRGN, NRIP1, NRIP3, NSUN5, NUCB2, OASL, OAT, OGFRL1, OGG1, OTULINL, P2RY13, P2RY2, PADI2, PADI4, PAM, PAPSS2, PARP8, PCSK5, PDE3B, PDE4B, PDE4D, PDGFC, PDXK, PER1, PF4, PFKFB3, PGD, PGRMC1, PHC2, PHLDA1, PHLDA2, PIAS4, PID1, PIK3R1, PILRA, PLA2G7, PLAAT3, PLAAT4, PLAUR, PLCB1, PLEKHO2, PLIN2, PLSCR1, PLXDC1, PLXNB2, PLXNC1, POLE3, POMP, PPBP, PPIF, PPP2R2B, PPT1, PRDM1, PRDM2, PRF1, PRKAR2B, PRKCH, PRKCQ, PRMT2IP, PRNP, PRSS23, PSAP, PSMD12, PSMD6, PSTPIP2, PTCD2, PTGDR, PTGDS, PTGER2, PTGS1, PTGS2, PTPN2, PTPN4, PTS, PTX3, PXN, PYGL, QKI, QPCT, RAB27A, RAB32, RAB33A, RAB5IF, RABEP2, RADX, RAP1GAP2, RAP2B, RAPGEF3, RARA, RBMS1, RCBTB2, RETN, RGS2, RHOG, RIN2, RNASE2, RNF11, RNF32, RORA, RPL36AL, RRAGD, RRM2, RTN1, RUNX3, S100A10, S100A11, S100A12, S100A8, S100A9, S100P, S1PR5, SAMHD1, SAP30, SAT1, SCML1, SCML2, SCO2, SCPEP1, SDC4, SDCBP, SEC23IP, SECTM1, SEMA4C, SERP1, SERPINA1, SERPINB1, SERPINB2, SERPINH1, SFPQ, SGK1, SH2B1, SH2B3, SH2D1A, SH2D2A, SHTN1, SIGLEC7, SIRPA, SLC11A1, SLC19A1, SLC22A4, SLC2A3, SLC31A2, SLC35B1, SLC7A5, SLCO3A1, SLK, SMAD3, SMAD7, SMARCD3, SMCO4, SMIM7, SMPDL3A, SNRK, SOCS2, SOCS3, SOCS6, SOD2, SORL1, SORT1, SOX4, SPARC, SPON2, SRGN, ST3GAL6, STAB1, STAP1, STAT4, STOM, STX11, STX7, SUB1, SUMO3, SVIL, SYNGR1, TAL1, TBC1D4, TBC1D8, TBXAS1, TCF7L2, TFB1M, TFEC, TGFB1, THBD, THBS1, THEMIS2, TIAM1, TIMP1, TIMP2, TKT, TLR2, TLR4, TLR8, TM6SF1, TMED10, TMEM11, TMEM164, TMEM176A, TMEM176B, TNFAIP2, TNFAIP3, TNFRSF21, TNFRSF25, TNFSF13, TNIK, TOB1, TPD52L2, TRAT1, TREM1, TRIP11, TRPV1, TSPAN14, TSPAN4, TSPOAP1, TTC38, TXN, TYMP, TYROBP, UBASH3A, UBE2D1, UBE2D3, UBL3, UPF3A, UPP1, VAMP3, VCAN, VDR, VEGFA, VIPAS39, VPS37B, WDFY3, XCL1, YES1, ZBTB16, ZDHHC7, ZFAND5, ZFP36L2, ZMIZ1, ZNF185, ZNF207, ZNF444, ZNF467, ZYX

Column: 12943_2014_286_MOESM5_ESM.xls-ID3-Gene_symbol
Genes (502): AASDHPPT, ABCB4, ACTB, ADD1, AIMP1, ALG13, AMD1, ANAPC10, ANGEL2, ANKHD1, ANP32E, APC, APMAP, APPBP2, AQR, ARF4, ARF6, ARHGAP1, ARPC2, ARPC5, ARPP19, ASAH1, ASNSD1, ASXL1, ATF2, ATF3, ATG12, ATMIN, ATP6V0C, AZIN1, BAG3, BAG4, BAZ1A, BCAS2, BCAS4, BCL2, BCLAF1, BNIP1, BTG2, BUD31, CAMK2G, CAMLG, CAPZB, CAT, CCDC186, CCDC28A, CCDC93, CCNB1IP1, CCNH, CD300A, CDC42, CDK13, CDKN1A, CDKN1B, CDV3, CEBPG, CELF2, CENPN, CFAP20, CGGBP1, CGRRF1, CHIC2, CHMP1B, CHMP2B, CHST12, CLC, CLIC2, CLIC4, CLK3, CMC2, COPS2, CORO1A, CR2, CRIM1, CTBP2, CTH, CTSB, CTSO, CUL4A, CYCS, CYRIB, CYTIP, DCAF7, DDIT3, DDX24, DDX39A, DEDD, DEGS1, DERL1, DERL2, DLG1, DLST, DNAAF5, DNAJA1, DNAJA2, DNAJB1, DNAJB2, DNAJB4, DNAJB9, DPM1, DR1, DUSP10, DUSP11, DUSP2, DUSP8, DYNLT1, DYNLT3, EAPP, ECD, EFCAB14, EIF1AX, EIF1B, EIF2B1, EIF3B, EIF3J, EIF4E, ELF1, ELL, ELOC, ELOVL5, EMC6, EMP3, ENO1, ENSA, EPM2AIP1, ERF, ESS2, ETF1, EXOSC9, EZR, FAF2, FAM120A, FAM162A, FAM53C, FEM1C, FKBP1A, FSCN1, FYN, G3BP2, GAB2, GABARAPL1, GABPB1, GCA, GEMIN2, GID8, GLG1, GLYR1, GNAS, GORASP2, GRB2, GRN, GTF2B, GTF2E2, H1-2, H1-4, H2AC14, H2BC5, H2BC9, H3-3B, H3C8, HAT1, HCCS, HCLS1, HDAC4, HELZ, HIRA, HLA-F, HNRNPA0, HPS1, HSF2, HSP90AA1, HSPA13, HSPA5, ICMT, ID1, IDI1, IER5, IFI35, IFI44, IFI44L, IFRD1, IGF2R, IKZF5, IL6ST, ILRUN, IMPACT, IP6K2, IQGAP1, IQSEC1, ISCA1, IST1, ITGA4, ITGAL, JADE2, JMJD6, JOSD1, JUN, JUND, KATNA1, KIAA0930, KIDINS220, KLF6, KLF9, KLHDC2, KLHL24, KPNA4, KRAS, LARP1, LARP4B, LBR, LCP1, LIN7B, LIN7C, LPXN, LRRC59, LRRC8D, LYPLA1, LYRM2, M6PR, MAD2L1BP, MAFF, MAFG, MAGOH, MAP3K9, MAPK1IP1L, MAPK6, MAX, MDM4, MED21, MED28, MED7, MEX3C, MFAP1, MFSD1, MGAT2, MICB, MMP24, MORF4L2, MPC2, MRPL49, MSL2, MTF2, MUC8, MYCBP2, MYD88, MYL6, MYNN, MYO9B, NAA38, NCAPD2, NCAPH2, NDEL1, NDUFA6, NDUFAF4, NDUFC1, NDUFV2, NEU1, NFKBIE, NFYC, NGRN, NOC3L, NOL7, NOL9, NOP53, NOTCH2, NPFF, NPM1, NRBF2, NUDCD3, NXT1, OSER1, PAF1, PAICS, PAIP1, PAK2, PAPOLA, PAQR3, PCIF1, PCTP, PFDN2, PHF3, PHTF2, PI4K2A, PI4KA, PIAS2, PIP4K2A, PLEKHF2, PLK3, PNRC2, POLR1D, POLR1E, POLR2D, POLR2K, PPIG, PPM1B, PPM1D, PPP1R15A, PPP2CA, PPP2R5C, PPP6C, PRDM2, PRKACB, PRNP, PRP4K, PRPF39, PRR7, PRRC2B, PSMA3, PTGER4, PTP4A1, PTTG1, PUM1, PYGB, R3HCC1L, RAB1A, RAB21, RAB27A, RAB5A, RAB8B, RAB9A, RAD51B, RAE1, RASSF1, RASSF2, RBM15, RBM39, RBM48, RBM7, RBMX, REEP5, RGCC, RHEB, RHOB, RIOK2, RIPK2, RIT1, RLF, RNF113A, RNF114, RNF130, RPA4, RPL15, RPS28, RRAS2, RSL24D1, RSRC2, RTRAF, RYBP, SACS, SAFB, SAP18, SAP30BP, SAR1A, SASH3, SEC14L1, SEC23A, SEH1L, SEMA4D, SERTAD2, SERTAD3, SFMBT1, SIAH1, SIK3, SLA, SLC25A20, SLC3A2, SLC4A1, SLC7A8, SMNDC1, SMYD2, SNN, SNRPG, SNW1, SOS2, SPATA2, SPATA2L, SRF, SRP19, SRRM1, SRSF3, SRSF7, SS18L2, SSR1, STK17A, STK17B, STRN, SUN1, SYF2, SYNGR3, TAF1D, TAF9, TALDO1, TANK, TARDBP, TBC1D15, TBCC, TCEAL4, TCF12, TCF25, TFAM, TFDP1, TFE3, TGS1, THAP11, THAP7, TIMM10B, TIMM9, TLK2, TLR1, TM2D3, TMED7, TMEM70, TMX4, TNFSF9, TNS1, TOPORS, TPM1, TRA2A, TRA2B, TRADD, TRAPPC4, TRIAP1, TRIM22, TSLIG2, TSPYL1, TSPYL2, TTLL5, TUBA1A, TUBB2A, TWF1, TXK, UBAP1, UBC, UBE2A, UBE2G1, UBE2S, UBQLN2, UGCG, UQCC1, UQCRFS1, URB1, UROD, USP12, USP24, USPL1, UTP3, VAPA, VCPKMT, VPS37A, WAC, WAPL, WBP1L, WDR33, WDR37, WEE1, XBP1, XPO7, YEATS4, YPEL5, YTHDF2, YTHDF3, YWHAB, YWHAE, ZBTB1, ZBTB10, ZBTB11, ZBTB20, ZBTB43, ZBTB5, ZC3H15, ZC3HAV1, ZCCHC8, ZFAND5, ZFAND6, ZFR, ZMYM5, ZNF10, ZNF134, ZNF136, ZNF141, ZNF165, ZNF184, ZNF217, ZNF222, ZNF267, ZNF273, ZNF274, ZNF329, ZNF410, ZNF426, ZNF430, ZNF460, ZNF571, ZNF574, ZNF586, ZNF614, ZNF669, ZNF672, ZNF764, ZNRD2, ZXDB, ZXDC
